Gene lists read by software from the paper's tables and supplementary files (Rummagene). Names were converted to human gene symbols, whatever the organism studied; row order is not kept.

Genes (16): HTR2A CTPS2 SHROOM2 FAM117B EXOC6 DZIP3 SIK2 DMXL1 TENM1 USP32 FAM120A MDH2 AKAP9 PTEN CPA3 AFF2
Column: MEC-34-e70172.nxml-TABLE_4-Gene

Paper: PMC12717984
